Gene lists read by software from the paper's tables and supplementary files (Rummagene). Names were converted to human gene symbols, whatever the organism studied; row order is not kept.

Genes (6): HLA-A, HLA-B, HLA-C, HLA-DQA1, HLA-DQB1, HLA-DRB1
Column: TAN-106-e70374-s001.docx-0-Maternal_homozygosity_in_uncomplicated_pregnancies; TAN-106-e70374-s001.docx-1-Pregnancies_complicated_by_preeclampsia_n_21

Paper: PMC12371389
